Gene lists read by software from the paper's tables and supplementary files (Rummagene). Names were converted to human gene symbols, whatever the organism studied; row order is not kept.

Genes (8): PTPN9, SAE1, RB1, CAPRIN1, ABL2, COPA, CTNNA1, GFPT1
Column: main.nxml--Parent_gene
Caption: with Fast Start Universal SYBR Green Master (Roche, Switzerland), and primer sets listed in **Table 2**  The qPCR primers of the parent genes to selected circRNAsCAPRIN1COPACTNNA1GFPT1SAE1PTPN9ABL2RB1

Paper: PMC7112103
